Paper: PMC8665948
Gene lists read by software from the paper's tables and supplementary files (Rummagene). Names were converted to human gene symbols, whatever the organism studied; row order is not kept.

Column: v1.xml-Table_1-LIR-motif_Protein
Genes (5): BNIP3L, BNIP3, FUNDC1, CALCOCO2, NBR1
